Paper: PMC5952186
Gene lists read by software from the paper's tables and supplementary files (Rummagene). Names were converted to human gene symbols, whatever the organism studied; row order is not kept.

Column: Table_10.xlsx-T10_targets_in_M146-Unnamed_1
Caption: there were 30 key drug targets of LXNX formula in M146 (see Supplementary Table **S10**)  Click here for additional data file
Genes (30): ADCY1, ADCY2, ADCY4, ADCY5, ADCY6, ADCY7, ADCY8, ADCY9, ADORA2A, ADORA2B, ADRB1, ADRB2, ADRB3, CALCB, CRH, DRD5, GCG, GHRH, GNAO1, GNAS, GNAZ, GNG2, HTR7, IAPP, POMC, PTGDR, PTH, TAAR1, TSHB, VIP

Column: Table_4.xlsx-T4_targets_in_diseases-Unnamed_1
Caption: Table S5, 29 proteins were related to whole co-morbid disease genes (see Supplementary Table **S4**)  Click here for additional data file
Genes (29): ADCY5, AKT1, APOE, APP, BDNF, CREBBP, CRH, CRP, DRD4, EDN1, ESR2, GABRD, GJA1, GNAS, GSK3B, IKBKB, LEP, NGF, NOS3, NPPA, NPY, OPRD1, PENK, PIK3CA, PLAU, PPY, PRL, PTEN, SIRT1

Column: Table_5.xlsx-T5_target_in_symptoms-Unnamed_1
Caption: Table S11, 144 proteins were related to all co-morbid symptom genes (see Supplementary Table **S5**)  Click here for additional data file
Genes (144): ABCA1, ABL1, ADCY9, AKT1, ALB, ALPL, APOB, APOE, APP, AR, B2M, BAX, BCL2, BDNF, BTK, C5, C5AR1, CASP3, CASP8, CCL5, CCN2, CCNB1, CCND1, CCR1, CCR3, CCR5, CCR7, CCR8, CD40, CD86, CDC42, CDK4, CDK5, CDKN1A, CDKN2A, CFTR, COL2A1, CREB1, CREBBP, CRH, CRP, CSF2, CSN1S1, CTNNB1, CXCL10, CYSLTR1, DRD2, EDN1, EDNRA, EDNRB, EGF, EGFR, EGR1, EIF4E, EIF4G1, ELANE, EP300, ERBB2, ESR1, F2, FGF2, FOS, FYN, GAPDH, GCG, GCGR, GJA1, GSK3B, HCK, HIF1A, HMOX1, HRAS, HSF1, HSPA4, HSPA8, IFNG, IL10, IL1B, IL2, IL2RA, IL4, IL5, IL6, JAK2, JUN, KNG1, KRAS, LCK, LDLR, LEP, LYZ, MAPK1, MAPK14, MAPK3, MAPK8, MAPT, MCL1, MDM2, MMP2, MMP9, MTOR, MYC, NFKB1, NGF, NOS3, NPPA, NPSR1, NPY, NTS, PARP1, PCNA, PENK, PGR, PIK3CA, PLAU, POMC, PPARG, PRKG1, PRL, PTEN, PTGS2, RAD51, RB1, SHH, SIRT1, SLC2A4, SMAD3, SOCS3, SP1, SRC, SREBF1, STAT3, TAC1, TBXA2R, TGFB1, TIMP1, TNF, TNFSF11, TP53, TRPV1, TWIST1, VCAM1, VEGFA, VIM
